Paper: PMC10667104
Source: Rummagene, which extracts columns of genes from supplementary tables. Genes are given as human symbols even where the study used another organism, and not in the table's order.

Column: 41589_2023_1430_MOESM3_ESM.xlsx-SuppFig5-LAYOUT
Caption: C. roseus cytochrome P450 reductase (CroCPR), C. roseus strictosidine synthase (CroSTR) and RseSGD and CroTHAS**1**  Excel file containing source data for the Supplementary figures
Genes (9): F8, F9, F10, F5, ATP5PF, C6orf47, MSH5, BAG6, F7
